Gene lists read by software from the paper's tables and supplementary files (Rummagene). Names were converted to human gene symbols, whatever the organism studied; row order is not kept.

Genes (900): AASDH, ABLIM2, ACOX3, ACSS2, ACTG1, ACTN1, ACTR10, ADD1, ADGRL1, ADGRV1, ADNP, ADSS2, AFAP1, AFTPH, AGBL4, AHDC1, AJAP1, AKAP10, AKAP9, ALDH3A2, ALG5, ALS2, AMER2, ANAPC16, ANK2, ANKH, ANKIB1, ANKRD10, ANKRD11, ANKRD26, ANKRD28, ANKRD33B, ANKRD36B, ANKRD44, ANKRD49, ANKS3, AP4B1, API5, APOO, APPBP2, ARAP2, ARHGAP24, ARHGAP32, ARHGAP44, ARHGEF17, ARHGEF3, ARHGEF7, ARID5B, ARK2C, ARPC2, ASAH1, ASCC2, ASXL2, ATF2, ATF6B, ATG14, ATG4B, ATP1A1, ATP2A2, ATP2B2, ATP2B3, ATP9B, ATR, ATRNL1, ATXN10, B2M, B9D1, BABAM2, BAIAP2, BAZ1B, BDH1, BEX2, BEX3, BEX4, BIN1, BOLA3, BRAF, BRD10, BRINP1, BSN, C11orf58, C1orf52, C2CD2, C6orf141, CAB39, CACNA1A, CACNA1I, CACNA2D2, CACNA2D3, CACNB4, CACNG2, CADPS, CALB1, CALCOCO1, CALY, CAMK2A, CAMSAP2, CAMTA1, CARMIL1, CATSPER2, CBR4, CC2D1A, CCDC3, CCDC30, CCDC34, CCDC57, CCDC6, CCDC66, CCDC91, CCNC, CCND2, CCND3, CCNH, CCNL2, CD276, CD47, CDC16, CDC40, CDC42BPA, CDH12, CDH2, CDK12, CDYL2, CELF2, CENPC, CEP126, CEP290, CEP295, CEP350, CEP68, CEP89, CERCAM, CES4A, CFAP221, CFAP36, CFAP44, CFAP46, CHCHD6, CHD9, CHFR, CHLSN, CHN1, CHRM3, CHST15, CIT, CKMT1B, CLASP2, CLDN12, CLIP2, CLK4, CLU, CLVS2, CMIP, CMSS1, CNKSR2, CNNM1, CNOT4, CNR1, CNST, CNTN3, CNTNAP4, COA1, COA6, COBL, COG1, COMMD6, COQ8A, CORO2B, CORO6, CPAP, CRACDL, CRB1, CREBBP, CREBRF, CREG1, CRELD1, CRIM1, CRYAB, CRYM, CSAD, CSRNP3, CTIF, CTXN1, CUL3, CWF19L2, CXADR, DAAM1, DAPK1, DCAF16, DCBLD2, DCP1A, DCX, DDX17, DDX18, DDX25, DDX42, DDX46, DENND4A, DENND6B, DGKH, DHCR24, DHDDS, DHRS7B, DHX29, DNAJB2, DNAJC10, DNAJC13, DNAJC2, DNMT3A, DOCK5, DPH6, DPM2, DRC11, DSTN, DYNC1I1, DYNC1LI2, DYNC2LI1, DYNLL1, DYSF, EEF1A1, EFHD1, EFR3B, EIF5, EIPR1, ELK1, ELMOD3, ELOVL6, EML4, ENC1, ENOSF1, ENOX1, EPHA4, EPHX4, ESF1, ETFDH, ETFRF1, ETV5, EVI5, EXOC7, EXOG, EYA3, FAHD2A, FAIM2, FAM110B, FAM133B, FAM13A, FAM149A, FAM162A, FAM204A, FAM228B, FAM76A, FARSB, FAXC, FBXO32, FBXO33, FBXO42, FBXO9, FCHO2, FERRY3, FEZ2, FGF12, FGFR1OP2, FGGY, FLNA, FLRT2, FNIP2, FOXP1, FRY, FRYL, FSIP1, FTCDNL1, FUT9, GAB1, GABARAPL1, GABRA4, GABRG3, GAD1, GAD2, GALNT11, GART, GATB, GCC2, GFAP, GGT7, GIT1, GK5, GLB1L3, GLCCI1, GLMN, GLS, GLT1D1, GNAQ, GNPTAB, GOLGA4, GOLGA8A, GOLGA8B, GOT1, GPATCH2L, GPATCH8, GPBP1, GPC1, GPC6, GPCPD1, GPI, GPLD1, GPR6, GPRASP1, GPX3, GPX4, GRB14, GRIA2, GRID1, GRIK2, GRIN1, GRIN2A, GRIN2B, GSDMB, GSTA4, GSTK1, GTF2H2, GTF2H2C, GTF2H3, GUCY1A2, GUK1, H1-10, HAGH, HDDC2, HERPUD1, HES4, HGSNAT, HIBCH, HIF1A, HLF, HMGN1, HOOK1, HP1BP3, HPCAL4, HPRT1, HRH3, HS6ST1, HSD11B2, HSP90AA1, HSPA13, HSPA1B, HSPH1, HTR1E, HTR2C, ICA1, ICA1L, IDH2, IDI1, IDNK, IFT140, IFT54, IMMT, INO80D, INTU, IP6K1, IP6K2, IQCK, IRAK1BP1, IRS2, ITFG1, ITGAE, ITGAV, ITPKA, ITSN2, IWS1, JAKMIP1, JAM3, JKAMP, JUND, KAT6B, KCNA2, KCNAB2, KCNB1, KCNF1, KCNIP1, KCNIP4, KCNT1, KCTD1, KCTD16, KHDC4, KIAA0586, KIAA0930, KIAA1217, KIAA1549L, KIF3C, KITLG, KIZ, KLF8, KLHL23, KMT2E, KNOP1, KRIT1, KTN1, KYAT3, L1CAM, LAMB1, LCLAT1, LDHA, LENG8, LETMD1, LINS1, LMBRD1, LMTK2, LNP1, LNPK, LPL, LRP1B, LRP6, LRRC28, LRRIQ1, LRRK2, LRTM1, LTBP4, LUZP1, LYPLAL1, LYST, LZTS3, MAGED1, MAN1C1, MAP1B, MAP3K13, MAP4K3, MAP6, MAP9, MAPK1, MAPK14, MAPKAPK5, MAST3, MATCAP1, MBNL1, MBNL2, MBOAT7, MBP, MCF2L, MCRIP2, MDH1, ME3, MECR, MED13L, MED21, MGAT3, MGAT4C, MGMT, MIA3, MICAL3, MIPEP, MIS18BP1, MKKS, MPHOSPH8, MPPED2, MRNIP, MRPL3, MRPL33, MRPL41, MRPS25, MRPS5, MRS2, MTERF4, MTF2, MTFMT, MTG2, MTHFD1L, MTMR1, MTMR12, MTR, MTUS2, MTX2, MYEF2, MYO5C, MYT1L, NAA15, NAA16, NALF1, NASP, NAT9, NAV2, NBDY, NBPF12, NBPF15, NCDN, NCK2, NCOA1, NCOA5, NCOA7, NDUFA5, NDUFS4, NDUFS7, NECAB1, NECAB2, NEGR1, NEK10, NEK9, NELFA, NELL2, NEMF, NF1, NFATC2IP, NFX1, NHLRC3, NIPBL, NIPSNAP2, NIT2, NKAIN2, NLGN4X, NLK, NME5, NMRK1, NOL10, NOL8, NOS1, NOVA1, NOXA1, NPEPL1, NPIPA1, NPM2, NPTN, NPY1R, NR2C1, NR3C1, NSD3, NUCKS1, NUDT5, NUFIP2, NUP210, NUP214, OCIAD1, OGT, OLA1, ONECUT2, OSGEP, OTUD4, P4HTM, PAAF1, PACRG, PACS2, PAG1, PAN3, PARG, PARN, PATJ, PC, PCGF5, PCID2, PCMTD2, PCNT, PCNX4, PCP4, PCSK7, PDE1B, PDE2A, PDE3B, PDE4D, PDE6B, PDK2, PDZD2, PDZD7, PELI1, PER2, PEX6, PHC3, PHYHIP, PHYKPL, PIAS2, PID1, PIGG, PIGL, PIKFYVE, PILRB, PKIA, PKN2, PKP4, PLCB1, PLEKHA1, PLEKHA5, PLEKHM3, PLGRKT, PNISR, PNN, PNPT1, POGZ, POLR3A, PPFIA3, PPIP5K2, PPME1, PPP1CB, PPP1R12A, PPP1R16B, PPP1R2, PPP1R3E, PPP1R9A, PPP2R2C, PPP2R5C, PREP, PRKACB, PRKAG2, PRKCE, PRKD1, PRMT2, PRMT8, PRNP, PRP4K, PRRT1, PSMA1, PSMA5, PSMB5, PSMB7, PSME4, PSMF1, PTGR3, PTK2, PTOV1, PTPN13, PTPRG, PTPRK, PUM2, PURA, PWWP2A, R3HDM2, RAB10, RAB26, RAB6A, RABEPK, RANBP2, RANBP9, RANGAP1, RAP1GAP, RAPGEF2, RAPGEF5, RARS1, RASAL2, RASD1, RASD2, RBBP6, RBFOX2, RBFOX3, RBM17, RBM26, RBM48, RBMX, RDX, RECK, RELN, REV1, RGS11, RGS7BP, RHOB, RHOBTB3, RNASEH2B, RNF130, RNF168, RNF19A, RNF212, RNPC3, RNPS1, RPAIN, RPL11, RPL14, RPL15, RPL24, RPL30, RPL31, RPL32, RPL34, RPL35A, RPL37, RPL4, RPL6, RPS23, RPS24, RPS25, RPS27A, RPS6KA5, RPS6KC1, RPS8, RPS9, RSBN1L, RSPH1, RSRP1, RTF1, RUBCN, RYR3, SAFB2, SARAF, SCFD1, SCG5, SCLT1, SCN3A, SDCBP, SDCCAG8, SDHC, SEC61A2, SECISBP2L, SEMA3C, SEMA6A, SENP5, SERPINE2, SESN1, SESN3, SETBP1, SEZ6L, SF1, SFT2D1, SFXN5, SKIC8, SLC12A2, SLC12A5, SLC16A7, SLC22A23, SLC24A2, SLC25A13, SLC25A26, SLC25A27, SLC25A36, SLC2A13, SLC30A7, SLC30A9, SLC35F1, SLC38A2, SLC39A10, SLC41A2, SLC68A1, SLC6A1, SLC7A6, SLC7A8, SLC8A1, SLC9B2, SLF1, SLX4IP, SMAD1, SMC3, SMG1, SMPD4, SNPH, SNRNP40, SNRPA1, SNX14, SNX31, SNX32, SOCS7, SON, SORBS2, SOS2, SPART, SPATA7, SPG7, SPHKAP, SPIDR, SPIN1, SPOCK3, SPP1, SPPL2B, SPTBN4, SRPK1, SRRM2, SRSF11, SRSF2, SRSF5, SRSF7, SSBP2, SSR1, SSX2IP, ST3GAL5, ST6GAL2, ST8SIA3, STARD7, STAU1, STK11, STK38, STMN3, STXBP5, STXBP5L, SUMF2, SUPT20H, SUSD4, SV2B, SVOP, SYBU, SYCP2, SYN2, SYNPO, SYNPR, SYP, SYT12, SYT5, SYT7, TACC1, TAF1D, TAOK3, TARBP1, TASP1, TATDN3, TCAF1, TCEAL4, TCF4, TDG, TDRD3, TEF, TESPA1, TFDP2, TFEB, TGS1, THOC2, THRB, THUMPD2, THY1, TM2D1, TMEM120B, TMEM175, TMEM47, TMEM59L, TMTC1, TNIK, TNPO3, TOB1, TOMM7, TOP1, TOR1AIP2, TP53BP1, TPCN2, TPM1, TPR, TRERF1, TRIO, TRMT11, TSC1, TSC22D1, TSGA10, TSPAN5, TTC19, TTC21A, TTC39C, TTC7B, TTC8, TTLL5, TUBA1A, TUBA1B, TUBG2, TUBGCP2, TUSC3, TXNL4A, UBAC2, UBE3A, UBE3C, UBL3, UBQLN1, UGP2, ULK1, ULK3, UPF2, UPF3B, UQCRB, UQCRC2, USP47, VDAC1, VEZT, VPS13A, VPS53, VWA5B2, VWC2, WAC, WASF1, WDR11, WDR26, WDR37, WIPF3, WSB1, WTAP, XKR4, XPO1, XRRA1, YPEL3, ZBTB1, ZBTB11, ZBTB25, ZBTB4, ZC2HC1A, ZC3H8, ZER1, ZFC3H1, ZFR, ZFX, ZHX3, ZKSCAN1, ZNF148, ZNF236, ZNF277, ZNF302, ZNF385D, ZNF519, ZNF528, ZNF532, ZNF540, ZNF589, ZNF638, ZNF680, ZNG1E, ZSWIM7
Column: DataSheet6.XLSX-6-MPP6
Caption: Click here for additional data file

Genes (166): ABHD12B, ADAMTS19, ADAMTS3, AEBP1, AGBL4, ALDH1A2, AP1S1, APOLD1, ARHGAP20, ARK2C, ARMC2, ATP1A1, ATP6V1C1, B9D1, BRIP1, C2orf80, C6orf141, C8orf34, C9orf153, CACNA1B, CACNA1H, CACNA2D3, CALB1, CALM1, CCDC85A, CD163L1, CDH8, CLMN, CNTN5, CNTNAP1, CNTNAP5, COL19A1, COL25A1, COL26A1, CRYAB, CRYM, DAB1, DACH1, DCLK1, DDX24, DGKE, DGKI, DNAH2, DRP2, DYNC1I1, EFHD1, EGFR, ENTPD3, EPHA5, FAM135B, FARSB, FAXC, FBXL7, FBXO9, FSTL4, GABRA1, GAD2, GALNTL6, GAP43, GDA, GFAP, GGT7, GLRA2, GOLGA8B, GPCPD1, GPHN, GPR149, GPR158, GRM5, HECW1, HIF3A, HIPK4, HMGCLL1, HSD11B2, HTR2C, HTR4, IARS1, INPP5D, ITPR1, KCNB2, KCNH1, KCNH7, KCNIP4, KCNK2, KIAA1217, LNP1, LONRF3, LOXHD1, LRRC49, LRTM2, LYPD8, MAL2, MECR, MERTK, MME, NANOG, NBEA, NCOA7, NELL2, NETO2, NFATC2, NNAT, NOX5, NPTN, NRCAM, NUMBL, NYAP2, OCA2, OPRM1, P4HTM, PARD3, PCP4, PCSK2, PDK3, PILRA, PLCG2, PLEKHA7, PLPPR4, PLXNC1, PREPL, PRMT8, PTPRN, PTPRQ, PTPRR, RAB3C, RALGAPA2, RFC3, RFX4, RGS7BP, RHOBTB3, RIT2, RTN1, SCIN, SCN2A, SH3BP5, SLC22A17, SLC27A6, SLC39A10, SLC4A10, SLIT3, SMPD3, SNAP25, SNAP91, SPHKAP, SPP1, STMN2, STXBP1, STXBP5L, SUN2, SV2B, SVOP, SYN2, SYP, SYT1, SYT10, SYT12, SYT2, TARBP1, TECTA, THRB, TLL1, TMEM196, TUBA1A, TXNIP, UCHL1, XKR4
Column: DataSheet6.XLSX-7-CPNE8
Caption: Click here for additional data file

Genes (1592): ABCA5, ABCB9, ABCC5, ABCC8, ABHD12B, ABHD2, ABHD3, ABI1, ABI2, ABL1, ABLIM1, ABLIM2, ACACA, ACADM, ACAP3, ACOT7, ACTB, ACTN1, ACTN2, ACVR1, ACYP2, ADAM10, ADAM12, ADAM22, ADAM23, ADAMTS19, ADAR, ADARB1, ADARB2, ADCY3, ADCY5, ADCY9, ADD1, ADGRB1, ADGRB2, ADGRV1, ADNP, AFDN, AFF3, AGBL4, AGO4, AGPAT4, AGPAT5, AGTPBP1, AHCYL2, AHDC1, AHI1, AKAP11, AKAP6, AKT3, ALCAM, ALDH3A2, ALG14, ALG6, ALKBH8, ALMS1, AMER2, AMY2B, ANAPC1, ANK2, ANKAR, ANKH, ANKMY2, ANKRD12, ANKRD13A, ANKRD18A, ANKRD33B, ANKRD36B, ANKRD36C, ANKRD49, ANKS1B, ANO3, ANO4, ANOS1, ANTXR1, ANXA11, AP1G2, AP1S3, APLF, APLP1, APOE, APOLD1, ARFGEF3, ARHGAP10, ARHGAP20, ARHGAP21, ARHGAP24, ARHGAP26, ARHGAP32, ARHGEF11, ARHGEF12, ARHGEF2, ARHGEF4, ARHGEF9, ARID4A, ARID4B, ARID5B, ARL13B, ARL6, ARMC2, ARMH4, ARNT2, ASAP2, ASCC3, ASIC2, ASPHD2, ASXL2, ATF7IP2, ATL1, ATL2, ATP1B1, ATP1B3, ATP2B1, ATP2B2, ATP5IF1, ATP5MJ, ATP8A2, ATP9B, ATPAF1, ATR, ATRNL1, ATRX, ATXN1, ATXN2L, AVIL, B3GALT5, B3GAT1, B3GAT2, B3GLCT, B9D1, BAIAP2, BAIAP2L2, BAIAP3, BBOF1, BBS2, BCCIP, BCL11A, BCL11B, BCOR, BDP1, BICC1, BICD1, BICDL1, BICRAL, BIN3, BLCAP, BLMH, BMPER, BRINP1, BTBD10, BTBD2, BZW2, C10orf67, C10orf90, C1QTNF4, C1orf159, C1orf21, C1orf52, C2CD5, C2orf80, C4orf50, C6orf141, C8orf34, C9orf85, CA12, CACHD1, CACNA1A, CACNA1B, CACNA1C, CACNA1D, CACNA1E, CACNA1H, CACNA1I, CACNA2D1, CACNA2D2, CACNA2D3, CACNB4, CACNG2, CACNG3, CADM2, CALB1, CALCRL, CALD1, CALM1, CALN1, CAMK2A, CAMK2B, CAMK4, CAMKK1, CAMKK2, CAMKMT, CAMKV, CAMTA1, CAPRIN2, CAPS2, CARMIL1, CARNMT1, CASK, CASTOR2, CAT, CC2D1A, CC2D2A, CCDC102B, CCDC122, CCDC171, CCDC18, CCDC191, CCDC3, CCDC30, CCDC34, CCDC57, CCDC7, CCDC78, CCDC85A, CCDC88A, CCDC88C, CCDC91, CCDC92, CCM2, CCND2, CCND3, CCNH, CCNY, CCPG1, CCSER1, CD226, CDC123, CDC40, CDC42BPA, CDH11, CDH12, CDH2, CDH20, CDH6, CDH7, CDH8, CDH9, CDIN1, CDK14, CDK18, CDK5RAP2, CDK5RAP3, CDK6, CDK8, CDKL5, CDO1, CDON, CDR2, CDS2, CDYL2, CELF2, CENPP, CEP126, CEP128, CEP162, CEP290, CEP43, CEP83, CERCAM, CERS4, CFAP161, CFAP46, CFAP61, CFAP69, CFAP74, CFAP92, CFAP96, CFTR, CHCHD3, CHCHD6, CHL1, CHN1, CHRM3, CHST11, CHST15, CHSY3, CIBAR1, CKMT1B, CLASP1, CLDN12, CLIP2, CLMN, CLTC, CLTCL1, CLU, CLYBL, CMC2, CMIP, CMTM8, CNKSR2, CNTN3, CNTN5, CNTNAP3B, CNTNAP4, CNTNAP5, CNTRL, COA1, COBL, COL11A1, COL19A1, COL26A1, COLQ, CORO2B, COX11, COX7A2L, CPLANE1, CPNE5, CPNE8, CRACDL, CRB1, CREM, CRTC3, CRYAB, CRYBG3, CRYM, CSGALNACT2, CSMD2, CSMD3, CST3, CTDSPL, CTNNA3, CTXN1, CWC27, CX3CL1, CYFIP2, CYP7B1, CYRIA, CYTH1, DAAM1, DAB1, DACH1, DACH2, DAPK1, DARS1, DCBLD2, DCDC1, DCLK1, DCLK3, DDHD1, DDX10, DDX24, DDX5, DECR1, DENND1B, DESI2, DGKB, DGKD, DGKG, DGKH, DGKI, DGLUCY, DHX36, DIAPH2, DKK3, DLC1, DLG1, DLG2, DLGAP2, DLGAP3, DMTF1, DNAAF11, DNAAF4, DNAH2, DNAH6, DNAH9, DNAI1, DNAJB14, DNAJB2, DNAJC16, DNAJC24, DNMT3A, DOCK10, DOCK5, DOK6, DPH6, DPP10, DPY19L2, DPY19L3, DRC2, DRC8, DRD2, DRP2, DSCAM, DSCAML1, DST, DTNB, DUT, DYNC2I1, DYNC2LI1, DYSF, DZIP1, DZIP3, E2F3, E2F5, ECE1, ECHDC1, ECI2, ECPAS, EDIL3, EDRF1, EEF1A1, EEIG1, EEPD1, EFCAB6, EFHC1, EFNA5, EFNB2, EFR3B, EGFR, EIF2AK4, EIF3E, EIF4A2, EIF4G3, EIF5, EIPR1, ELAPOR1, ELAPOR2, ELL2, ELMOD1, ELP2, ELP4, EMCN, EML1, EML5, EML6, ENC1, ENOX1, ENTREP2, EPB41, EPB41L2, EPB41L5, EPHA4, EPHA5, EPHA6, EPHA7, EPHB1, EPHX4, EPS15L1, ERC1, ERCC6L2, ERCC8, ERI1, ERICH3, ERO1B, ESF1, ETFRF1, ETV1, EXOC4, EXOC6, EXOC7, EXOG, EXT1, EXTL2, EYA3, FAAH, FAHD2A, FAM135B, FAM13A, FAM149A, FAM153A, FAM162A, FAM184A, FAM184B, FAM20C, FAM78B, FANCM, FAR1, FARP1, FARS2, FASTKD1, FAT3, FBXL16, FBXL17, FBXL7, FBXO3, FBXO33, FBXO42, FCHSD2, FDFT1, FER, FGD4, FIGN, FILIP1, FKBP3, FLNB, FNBP1L, FNIP2, FOCAD, FOXG1, FOXN3, FRA10AC1, FRAS1, FRMD4A, FRMD4B, FRMPD1, FRMPD4, FRS2, FRYL, FSD1L, FSIP1, FSTL4, FTCD, FTCDNL1, FTL, FUT9, FYN, FYRD1, FZD3, G2E3, GAB1, GAB2, GABARAPL1, GABRA1, GABRA2, GABRA4, GABRG3, GAD1, GAK, GALNT1, GALNT11, GALNT13, GALNT7, GALNTL6, GARNL3, GART, GAS2, GCC2, GDA, GFAP, GFRA1, GIT2, GLB1L3, GLCE, GLI3, GLRA2, GLS, GLS2, GLT1D1, GMCL1, GMDS, GNA12, GNAI1, GNAL, GNAO1, GNB5, GNG7, GNL1, GNPTAB, GOLM2, GPALPP1, GPATCH2, GPATCH2L, GPATCH8, GPCPD1, GPHN, GPM6A, GPR149, GPR158, GPR88, GPRIN3, GRAMD1B, GRAMD1C, GRB10, GRB14, GREB1L, GRIA1, GRIA3, GRIA4, GRID2, GRIK3, GRIK4, GRIN2A, GRIP1, GRK3, GRM1, GRM4, GSDMB, GSE1, GSG1L, GSK3B, GSTCD, GTF2H5, GUCY1A1, GUCY1A2, GUCY1B1, H1-10, HACD2, HACD3, HACE1, HDAC3, HDIP1, HEATR3, HEATR5B, HECW1, HERC4, HES4, HIBADH, HIF3A, HIPK1, HIVEP3, HLCS, HMGCLL1, HMGN1, HMGN3, HNRNPDL, HNRNPL, HOMER1, HOOK3, HPCAL4, HRH2, HS3ST4, HS3ST5, HSD11B2, HSP90AA1, HSP90AB1, HSP90B1, HSPA9, HSPH1, HTR1E, HTR2C, HUNK, HYDIN, ICAM5, IDH2, IFT56, IGF2R, IGSF5, IGSF9B, IKBKE, IL1RAPL1, IMMP1L, INF2, INO80D, INPP4A, INPP4B, INPP5A, INTS10, INTS4, INTS7, IQCB1, IQCH, IQCJ-SCHIP1, IRAK1BP1, IRF2BP2, IRS2, ITFG1, ITFG2, ITGAE, ITGB1BP1, ITPKA, ITPR1, ITSN1, ITSN2, IVNS1ABP, JAK2, JAKMIP1, JAKMIP2, JAKMIP3, JAM3, JAZF1, JCAD, JPH4, KANK1, KAT2B, KATNBL1, KBTBD12, KCNAB1, KCNB2, KCNH1, KCNH3, KCNH4, KCNH7, KCNIP1, KCNIP4, KCNK2, KCNN2, KCNN3, KCNT1, KCTD1, KCTD16, KDM4B, KDM5B, KHDC4, KIAA0319L, KIAA0753, KIAA0930, KIAA1217, KIAA1549, KIAA1549L, KIAA2012, KIDINS220, KIF1A, KIF20B, KIF21A, KIF2A, KIF3C, KIF5C, KIN, KIRREL3, KITLG, KLF12, KLF5, KLF8, KLHL29, KMT5B, KNDC1, KNOP1, KREMEN1, L3MBTL4, LAMP2, LARGE1, LDAF1, LDAH, LDB2, LDHA, LDLRAD4, LEPR, LGR4, LHFPL2, LHFPL3, LIMS1, LIN28B, LINGO2, LINS1, LMBR1, LMF1, LMLN, LMO3, LMO7, LMTK1, LMTK2, LONP2, LONRF1, LONRF2, LONRF3, LOXHD1, LPCAT4, LPGAT1, LPIN2, LPP, LRBA, LRFN5, LRGUK, LRP12, LRP1B, LRP6, LRPAP1, LRRC1, LRRC34, LRRC37B, LRRC3B, LRRC49, LRRC7, LRRC9, LRRFIP1, LRRFIP2, LRRIQ1, LRRK2, LRRN1, LRRTM3, LRRTM4, LRTM1, LRTM2, LUC7L3, LUZP1, LY6H, LYPD8, LZTS1, LZTS3, MACF1, MACROH2A1, MAD1L1, MAGI1, MAGI3, MAL2, MAML3, MANBA, MAP2K1, MAP2K5, MAP3K1, MAP3K13, MAP3K2, MAP4, MAP4K3, MAP4K4, MAP4K5, MAP7, MAP9, MAPK1, MAPK4, MAPKAP1, MAPRE2, MARK4, MAST3, MB21D2, MBD4, MBNL1, MBNL2, MBOAT2, MBP, MBTPS1, MCF2L2, MCM9, MCTP1, MCTS1, MCU, MDGA2, MDH1, ME1, ME3, MECR, MED12L, MED13L, MED31, MEF2A, MERTK, METTL14, METTL25, METTL9, MFAP3, MGAT4A, MGAT4C, MGAT5B, MGMT, MGST1, MIA3, MICAL1, MICAL3, MICU1, MINDY2, MIS18BP1, MLF1, MLLT3, MMD, MMD2, MME, MMP16, MMP17, MMS22L, MN1, MNAT1, MOB3B, MORF4L1, MPC1, MPDZ, MPHOSPH8, MPP7, MPPED2, MPRIP, MRE11, MRPL3, MRPL41, MRPS5, MRPS6, MT-ATP6, MT-CO3, MT-CYB, MT-ND1, MT-ND2, MT-ND3, MTERF1, MTF2, MTHFD1, MTMR1, MTMR3, MTR, MTUS1, MTUS2, MTX2, MVB12B, MYCBP2, MYO3A, MYO5C, MYO6, MYT1L, MZF1, NAF1, NAGPA, NALCN, NALF1, NAP1L1, NAP1L4, NASP, NAV2, NBAS, NBEA, NBN, NBPF12, NCAN, NCDN, NCK2, NCOA2, NCOA7, NCS1, NDEL1, NDUFA10, NDUFAF5, NECAB1, NEDD4L, NEGR1, NEK10, NELFA, NELL2, NEO1, NETO1, NETO2, NEXMIF, NFASC, NFAT5, NFATC2, NFIA, NGEF, NGLY1, NHS, NIN, NINL, NIPAL2, NKAIN2, NLGN4X, NLK, NLN, NMD3, NME5, NME7, NMNAT2, NMNAT3, NNAT, NOL10, NOL4, NOS1, NOVA1, NOX5, NPAS3, NPEPL1, NPHP1, NPL, NPM2, NPTN, NPY1R, NQO2, NR3C1, NRCAM, NREP, NRG1, NRP1, NRSN1, NRXN3, NSF, NSG2, NSMAF, NT5DC1, NTM, NTNG1, NTRK2, NUP160, NUP93, NUS1, NXN, OBSCN, ODR4, OGA, ONECUT2, OPCML, OPRM1, OR3A2, OSBP2, OSBPL8, OSBPL9, OTOF, OVCH1, OXNAD1, OXR1, P4HTM, PACRG, PACRGL, PAG1, PAK2, PAK3, PAK5, PALM, PAN2, PANK3, PAPSS1, PARD3, PARD3B, PATJ, PCDH11X, PCDH9, PCGF5, PCM1, PCMTD1, PCNT, PCNX1, PCP4, PCSK2, PDE10A, PDE1B, PDE1C, PDE2A, PDE3B, PDE4D, PDE4DIP, PDE5A, PDE7B, PDE8B, PDIA6, PDLIM5, PDXK, PDZD2, PDZD7, PEAK1, PENK, PER3, PEX14, PEX5L, PGBD5, PGP, PHACTR1, PHC2, PHF21B, PHIP, PHKA2, PHKB, PHLPP1, PHTF1, PHTF2, PHYHIP, PIBF1, PID1, PIGN, PIK3C3, PILRB, PITPNC1, PITPNM2, PITRM1, PJA2, PKIA, PKM, PKNOX2, PKP4, PLAGL1, PLCB1, PLCG2, PLCL2, PLEKHA5, PLEKHA6, PLGLB1, PLK2, PLPP1, PLPPR4, PLPPR5, PLXNA2, PLXNC1, PMEPA1, PMM2, PNISR, PNN, PNPLA7, POC5, POGZ, POLI, POLK, POLN, PPARGC1A, PPARGC1B, PPFIA2, PPFIA3, PPFIA4, PPIL6, PPIP5K1, PPM1K, PPM1L, PPME1, PPP1CB, PPP1R12B, PPP1R16B, PPP1R1B, PPP1R7, PPP1R9A, PPP2CB, PPP2R2C, PPP2R2D, PPP2R5C, PPP3CC, PPP4R4, PPP6R3, PRAG1, PRB2, PREX2, PRKAA2, PRKACB, PRKAG2, PRKCH, PRKCZ, PRKD1, PRKN, PRMT7, PRMT8, PRNP, PRP4K, PRR16, PRSS23, PRTFDC1, PSAP, PSMA1, PSMB5, PSME4, PSTK, PTBP2, PTBP3, PTGES3, PTGR3, PTK2, PTPDC1, PTPN11, PTPN12, PTPN5, PTPRG, PTPRK, PTPRM, PTPRN2, PTPRO, PTPRQ, PTPRR, PTRH2, PUM3, PUS7, QKI, QRICH2, QSER1, R3HCC1L, R3HDM1, RAB11FIP2, RAB26, RAB3C, RAB40B, RAB5A, RABEPK, RABGAP1, RAD18, RALGAPA1, RALGDS, RALGPS1, RANBP9, RAP1GAP, RAP1GDS1, RAPGEF1, RAPGEF2, RAPGEF3, RAPGEF5, RAPH1, RARB, RASA1, RASAL2, RASGRF2, RASGRP1, RASGRP2, RBAK-RBAKDN, RBFOX1, RBFOX2, RBM26, RBMS1, RBMS3, RCAN2, RDX, REEP5, RELN, REPS2, RERG, REV3L, RFC3, RGS12, RGS14, RGS20, RGS6, RGS8, RGS9, RHOBTB2, RIC3, RIC8B, RICTOR, RIMKLB, RIMS2, RIN1, RIN2, RIPOR1, RMDN2, RMP64, RNASEH2B, RNF112, RNF150, RNF169, RNF220, RNGTT, RNMT, RNPC3, ROBO1, ROCK2, RPAP2, RPGRIP1L, RPL31, RPS6KA2, RPS6KA5, RSAD2, RSPH1, RSPH3, RSRP1, RTN4, RTTN, RUNX1T1, RYK, RYR2, RYR3, S100PBP, SAFB2, SAMD5, SARAF, SASH1, SAXO2, SCAPER, SCARB1, SCD5, SCFD2, SCG3, SCG5, SCLT1, SCN2A, SCN3A, SCN3B, SCN4B, SDHC, SEC13, SEC22A, SEC24B, SECISBP2, SEMA3A, SEMA3C, SEMA6A, SEMA6D, SERGEF, SERINC1, SESN1, SESN3, SETBP1, SETD5, SETX, SEZ6L, SFXN1, SFXN2, SGIP1, SGK1, SGPP2, SGSM2, SH3GL3, SH3RF1, SH3YL1, SHC3, SHISA7, SIPA1L1, SIX3, SKIC8, SLC12A5, SLC12A8, SLC16A10, SLC22A23, SLC24A2, SLC25A23, SLC25A26, SLC25A27, SLC25A29, SLC25A37, SLC25A40, SLC26A3, SLC26A8, SLC27A6, SLC2A13, SLC30A10, SLC30A4, SLC35D4, SLC35F1, SLC35F4, SLC35G2, SLC36A4, SLC38A1, SLC39A11, SLC4A4, SLC4A7, SLC4A8, SLC6A1, SLC7A6, SLC8A1, SLC8A3, SLC9C2, SLCO3A1, SLCO5A1, SLIT3, SLK, SLX4IP, SMAD3, SMAP2, SMARCAD1, SMARCAL1, SMG7, SMIM8, SMPD3, SMYD3, SNAP25, SNAP47, SNAP91, SNCA, SNTG1, SNX32, SNX9, SOBP, SOCS6, SORBS2, SORCS2, SORL1, SOS1, SOX5, SPAST, SPATA7, SPECC1, SPEF1, SPHKAP, SPIRE2, SPOCK1, SPOCK3, SPON1, SPON2, SPTB, SPTBN1, SRFBP1, SRGAP1, SRGAP3, SRPK1, SRRM3, SRRM4, SRSF4, SRSF7, SSBP3, SSX2IP, ST18, ST3GAL6, ST8SIA3, ST8SIA5, STARD3, STAT3, STAU2, STK39, STMN2, STMN3, STOX2, STRBP, STRIP2, STRN, STUM, STX6, STXBP5, STXBP5L, STXBP6, SUCO, SUGP2, SUMF1, SUPT3H, SUSD1, SUSD4, SV2B, SV2C, SYBU, SYNDIG1, SYNE1, SYNGR1, SYNPO, SYNPR, SYT12, SYT2, SYT5, TACR1, TAF1, TAF11, TAF1D, TAF4B, TANC1, TANC2, TANK, TASP1, TAX1BP1, TBC1D19, TBC1D30, TBC1D31, TBC1D32, TBC1D4, TBC1D5, TCAF1, TCF4, TCTN1, TDRP, TECTA, TEFM, TENM1, TENM2, TESC, TEX9, TF, TFCP2, TFDP2, THADA, THEM4, THOC1, THRB, THSD7A, THY1, TLE4, TLK1, TLL1, TLN2, TMCC1, TMEM120B, TMEM131, TMEM131L, TMEM132D, TMEM144, TMEM168, TMEM192, TMEM260, TMEM38A, TMEM44, TMEM64, TMEM67, TMOD1, TMSB4X, TMTC1, TMTC2, TNR, TNRC6B, TOGARAM1, TOGARAM2, TOM1L1, TOMM70, TOR1AIP2, TP53BP1, TPCN2, TPT1, TRAF3, TRAK2, TRANK1, TRAPPC13, TRIM37, TRIM52, TRIM9, TRIQK, TRMT61B, TRMT9B, TRPC4, TRPM2, TRPS1, TSGA10, TSLIG1, TSPAN5, TSPEAR, TTC14, TTC17, TTC21A, TTC3, TTC39C, TTC5, TTC8, TTF1, TTL, TTLL11, TUBB4A, TUBGCP4, TULP4, TUNAR, TUSC3, TUT7, TXNDC11, TXNDC16, TXNL4A, UBASH3B, UBE2H, UBE2O, UBE3A, UBL3, UBR5, UCHL1, UGGT2, UHRF2, ULK1, ULK2, ULK3, ULK4, UNC13C, UPP1, UPP2, UQCC1, UQCRC2, URI1, USO1, USP25, USP34, USP54, UVSSA, VDAC1, VGF, VIPR1, VPS13C, VPS41, VPS4B, VPS50, VPS8, VWA8, VWC2, WASF1, WASF3, WASHC3, WDFY3, WDPCP, WDR11, WDR12, WDR17, WDR19, WDR35, WDR7, WIPF3, WLS, WNK2, WNT10B, WWOX, WWP1, XKR4, XKR6, XPO6, XPR1, XRRA1, XXYLT1, XYLB, YEATS2, YJEFN3, YPEL1, YTHDF3, YWHAZ, ZBTB1, ZBTB11, ZBTB4, ZC3H12B, ZC3H12C, ZC3H13, ZC3H15, ZC4H2, ZDBF2, ZDHHC17, ZDHHC2, ZDHHC21, ZEB1, ZEB2, ZFYVE16, ZFYVE28, ZHX3, ZMAT1, ZMYM2, ZNF135, ZNF236, ZNF251, ZNF253, ZNF280D, ZNF292, ZNF385B, ZNF407, ZNF420, ZNF439, ZNF519, ZNF549, ZNF589, ZNF618, ZNF652, ZNF658, ZNF667, ZNF680, ZNF737, ZNF780B, ZNF804A, ZNF883, ZNRF3, ZRANB2, ZRANB3, ZSCAN31, ZSCAN5A, ZSWIM5, ZSWIM6, ZSWIM8
Column: DataSheet6.XLSX-9-SLC30A9
Caption: Click here for additional data file

Paper: PMC8554124 (part 18 of 20)
